Paper: PMC9269220
Gene lists read by software from the paper's tables and supplementary files (Rummagene). Names were converted to human gene symbols, whatever the organism studied; row order is not kept.

Column: sensors-22-04826.nxml--Consumer
Caption: **Table 3**  Profit generation for prosumer and consumerC1C2C3C4C5C6C7C8C9C10C11C12
Genes (8): C4A, C5, C7, C6, C2, C3, C12orf57, C9
